Source: Rummagene, which extracts columns of genes from supplementary tables. Genes are given as human symbols even where the study used another organism, and not in the table's order.

Genes (6): AGK MBNL3 PRKCI SFMBT2 SLC30A7 TEX2
Column: 12967_2018_Article_1593.nxml--Gene_symbol
Caption: Three microarray datasets (GSE78520, GSE94508 and GSE97**3**)  Essential characteristics of the six differently expressed circRNAsPRKCISFMBT2TEX2AGKMBNL3SLC30A7

Paper: PMC6085698
